Paper: PMC10981089
Gene lists read by software from the paper's tables and supplementary files (Rummagene). Names were converted to human gene symbols, whatever the organism studied; row order is not kept.

Column: main.nxml-Table_3-PARAMETER
Genes (7): MERTK, AMBP, TF, LEP, IL12B, REN, IL18

Column: mmc2.xlsx-Sequenced_gene_regions-Table_S1
Genes (24): IDH2, FGFR3, SRSF2, PIK3CA, U2AF1, GNB1, SF3B1, KRAS, STAT3, MYD88, CBL, PTEN, JAK2, GNAS, TET2, HRAS, BRCC3, DNMT3A, BRAF, TP53, PTPN11, ASXL1, FGFR2, NRAS

Column: mmc4.xlsx-Variant_characteristics-Unnamed_4
Genes (13): GNB1, DNMT3A, ASXL1, NRAS, STAT3, TET2, IDH2, TP53, BRAF, JAK2, GNAS, SF3B1, CBL

Column: mmc5.xlsx-Proteomic_biomarkers-Unnamed_2
Genes (139): LTA, LIF, S100A12, CXCL5, IL18, TNFRSF11A, FABP2, IL10, ARTN, IL7, IL20RA, CD8A, AGRP, TGM2, PRELP, TNFRSF13B, IKBKG, IL12B, IL17A, IL10RA, REN, NRTN, IL1RN, IL17D, MMP12, NTF3, ITGB1BP2, TNFRSF10A, SOD2, SPON2, BOC, CA5A, TNFRSF9, TNFSF10, OSM, CTRC, SORT1, CCL23, CCL20, ACE2, ANGPT1, CCL7, THPO, PARP1, PGF, CCL2, CEACAM8, CD274, SELPLG, CCL8, XCL1, SIRT2, SLAMF1, NPPB, ADM, CCL28, NGF, MERTK, CTSL, FGF19, IL4, TNF, CST5, TEK, CXCL11, GDNF, GLO1, IL5, TNFRSF11B, TNFSF14, AMBP, STK4, TNFSF11, PRSS27, TNFRSF10B, HMOX1, CD40LG, PDCD1LG2, VSIG2, SRC, LPL, STAMBP, CD4, IL2, KITLG, IL2RB, CD6, CCL11, CD5, CXCL6, LIFR, TF, TGFA, CCL3, PAPPA, IL27, SULT1A1, DNER, CCL4, MARCO, CCL25, CXCL1, PTX3, IFNG, CSF1, DECR1, LEP, CCL19, HAO1, MMP10, HGF, IDUA, CXCL9, IL16, TNFSF12, IL4R, CD244, DCN, HAVCR1, IL36R, CCL17, CXCL10, THBS2, CDCP1, CD84, ADA, VEGFD, CCL13, IL6, MMP7, TSLP, IL17C, ADAMTS13, SLAMF7, SERPINA12, AXIN1, IL13, IL10RB, CD40
